Paper: PMC5783946
Gene lists read by software from the paper's tables and supplementary files (Rummagene). Names were converted to human gene symbols, whatever the organism studied; row order is not kept.

Column: 41467_2017_2729_MOESM3_ESM.xlsx-Sheet1-Selvaraj_B_T_Livesey_M_R_et_al; 41467_2017_2729_MOESM3_ESM.xlsx-Sheet1-Unnamed_1
Caption: analysis showed segregation between control (including MN from an isogenic line, C9-3Δ) and mutants (C9-**1**)  Supplementary Data 1
Genes (80): ENC1, CUX2, APPBP2, GPM6A, TRPC4, PHACTR2, MSRB3, SLC16A9, SP3, FGD6, POLR2D, SLC20A1, RGS8, LCA5, TARS1, DNAJC22, PRKD1, CCND1, CXXC4, GCC2, TOMM7, PLPPR1, STT3B, USP51, NAALAD2, UTRN, GPC6, NFIA, UGT8, RRP1B, DHRS3, LAMA1, SCARB2, AFAP1L2, ITGB5, ZNF503, TGFB2, DCBLD2, BZW2, VSTM4, NCOR2, CCBE1, HSP90B1, TXNL4B, HOXB5, MZT1, SERP1, LHFPL6, PTGER4, BEND7, PPP1CC, CCNY, CSE1L, IGFBP2, NUP35, GRIA1, PHGDH, DAB1, TAGLN2, PAICS, DMD, C1GALT1, GREM2, TCAF2, CA14, LHX4, MEST, HSPB8, NWD2, EXT1, TMEM176B, TRA2B, PIPOX, LMAN1, HMGN3, NUDCD1, PBX1, CECR2, UNC5B, ELMOD1

Column: 41467_2017_2729_MOESM4_ESM.xlsx-Sheet1-Selvaraj_B_T_Livesey_M_R_et_al; 41467_2017_2729_MOESM4_ESM.xlsx-Sheet1-Unnamed_1
Caption: To begin to understand the molecular consequences of C9ORF7**2**  Supplementary Data 2
Genes (62): DENND6B, HBEGF, SUN2, TACR3, SH3GL3, PFKFB2, PSD2, CHRNA6, SPEF2, SYMPK, ANAPC4, CITED1, SHC2, PTPDC1, DBNDD1, IL10RA, SYT5, PPP1R15A, AKAP19, LRRC32, DACH2, ASIC3, MSANTD1, ANGPT1, GRIN3B, PTGFR, ITGA3, SSTR1, MT1F, PICK1, RAD9A, DCAF12L2, RGS9, GDF7, NACAD, PWWP2B, RABEP2, CD101, FGF13, MAPK11, MC4R, DNAJA4, PLXNC1, CNTNAP1, CLDN15, ULBP2, TESMIN, SGCZ, CELF3, WDPCP, PITPNM1, KCNJ2, JHY, SLC25A25, DENND3, TRH, PTCHD1, SLC25A1, FAM9A, GBP2, TOX2, PLEKHG5
